Gene lists read by software from the paper's tables and supplementary files (Rummagene). Names were converted to human gene symbols, whatever the organism studied; row order is not kept.

Genes (6): DDIT3, TNFRSF1A, HSPA5, EIF2AK3, FAS, FASLG
Column: BMRI2018-5241941.nxml--Gene
Caption: CA, USA. The primer sequences (Sangon Biotech Co., Ltd., Shanghai, China) were listed in **Table 1**  Primer sequences and Tm for RT-qPCRGRP78IRE-1ATF-6PERKCHOPTNFR1TNF-αFASFASLβ-actin

Paper: PMC6323420
